Paper: PMC12502093
Gene lists read by software from the paper's tables and supplementary files (Rummagene). Names were converted to human gene symbols, whatever the organism studied; row order is not kept.

Column: RA-015-D5RA05413C.nxml-Table_11-Gene
Genes (5): BCL2, STAT3, JAK2, BAX, IL6
